Paper: PMC11560841
Source: Rummagene, which extracts columns of genes from supplementary tables. Genes are given as human symbols even where the study used another organism, and not in the table's order.

Column: 41586_2024_8030_MOESM9_ESM.xlsx-c_DMR_Loop_Gene_overlap-gene
Genes (167): ACP5, ACTBL2, ACTR8, ADCY2, ADGRB1, AKR1E2, ALDH3A1, ALLC, ANKRD55, ANKS6, AP3S2, AQP2, AQP5, ARL6IP4, ASCL5, ATG16L1, BABAM2, BAHD1, BCL11A, BLM, BMF, BOLL, C19orf81, C2orf69, CACNA1I, CACNA1S, CCDC149, CCDC159, CCDC62, CCDC9B, CERS5, CHRNA2, CKB, CNN1, CNTN4, CNTN6, CORO2A, CPT1B, CRBN, CRTC3, CSMD1, DDX55, DNAJC18, DPYD, DTNB, EFHD1, EFNA5, EIF2B1, ELAVL3, ELOF1, EPHX2, EPOR, FAIM2, FASTKD3, FGD3, FKBP4, FOSL2, FOXG1, FSIP1, FTCDNL1, FYRD1, GABBR2, GALNT12, GALNT17, GDPGP1, GLI1, GNAI2, GNAT1, GRM1, GRM3, HCN1, HEMGN, HJURP, HSBP1L1, HYAL1, HYAL2, IGIP, IGSF9B, IL6ST, INHBE, INPP5D, IQGAP1, IVD, JAM3, KCNG2, KCNQ5, KIF14, LEPR, LIN7C, LRRN3, LRTM2, MECR, MLLT10, MPHOSPH9, MSI2, MTRFR, MTRR, NANS, NAPSA, NCKAP5L, NEBL, NEU2, NGRN, NMRK1, NXPH1, OGFOD2, OR10D3, OR6X1, OR8B3, OR8B4, OR8B8, P2RX7, PAK6, PANX3, PDE4B, PHF2, PITPNM2, PITRM1, PLCL1, POLD1, POP5, PRKCSH, PRKD1, PTBP2, PTPRG, PTS, RASSF1, RBKS, RGL3, RORB, RPS19BP1, RRM2B, SATB2, SCFD1, SCN3B, SEMA4B, SETD9, SHANK1, SKIDA1, SLC66A2, SMARCA4, SNU13, SOD3, SPA17, SPATA24, SPC24, SPCS3, SREBF2, SRP14, SWSAP1, SYT3, THYN1, TMED2, TMPRSS5, TRIM35, TRMO, TTC12, TTLL13, TXNL4A, VPS26B, VRK2, WDR17, ZEB2, ZNF202, ZNF484, ZNF774, ZW10

Column: 41586_2024_8030_MOESM11_ESM.xlsx-codebook_code_color2__LouBBBrai-Supplementary_Table_9_RNA_MERFISH_Codebook; 41586_2024_8030_MOESM11_ESM.xlsx-codebook_code_color2__LouBBBrai-Unnamed_1
Genes (292): ABCB1, ADAMTSL1, ADARB2, ADGRG1, ADGRL3, ADGRV1, ALCAM, ALDH1A1, ALDH1L1, ANK2, ANK3, APOD, APP, AQP4, ARHGAP29, ARL6IP1, ARPP21, ASPM, ASTN2, ATP13A4, B2M, BASP1, BCAN, BCL11B, BMPR1B, BRINP1, BRINP3, BTG1, C1QB, C1QC, CA10, CACNA1A, CACNA1E, CACNA2D2, CADM1, CADM2, CADPS, CALB2, CCK, CCL3, CCL4, CCNB2, CD24, CD81, CD9, CDC20, CDH18, CDH20, CDH9, CDKN3, CDO1, CENPF, CHRM3, CKB, CLASP1, CLDN5, CLSTN2, CLU, COL11A1, COL1A1, COL1A2, COL25A1, COL3A1, COL5A3, COL6A3, COL9A1, COLEC12, CPE, CRYM, CSGALNACT1, CSMD1, CST3, CTNNA2, CTNNA3, CUX2, DAAM2, DACH1, DCC, DCLK1, DCX, DLGAP1, DLX1, DLX2, DNAH9, DOCK10, DOCK9, DTNA, EGFR, EGR1, ENC1, ENG, EPHA5, EPN2, ERBB4, ESAM, FAM107A, FGF14, FGFR3, FLRT2, FN1, FOLR2, FOXJ1, GABRG3, GAD1, GAD2, GAP43, GAS7, GFAP, GLI2, GLI3, GLIS3, GNG11, GPC6, GPX3, GRIA2, GRIK2, GRIN2A, HLA-E, HOPX, HS3ST4, HS6ST3, ICAM2, IFI27, IGFBP5, IGFBP7, IL33, IQCJ-SCHIP1, ITM2A, ITM2C, ITPR2, JUN, KCNIP4, KCNQ5, KHDRBS3, KIAA1217, KIRREL3, LAMA2, LDB2, LEF1, LHFPL3, LINGO2, LMO3, LMO4, LRIG1, LRP1B, LRRC7, LSAMP, LTBP1, LUM, LUZP2, MAML2, MAML3, MAPT, MBP, MCM7, MDK, MEF2C, MEIS2, MGAT4C, MKI67, MTUS2, NCAM2, NCKAP5, NEFL, NEFM, NES, NETO2, NEUROD1, NFIA, NFIB, NKAIN2, NOTCH1, NPAS3, NPY, NR2F1, NR4A2, NRG1, NRGN, NRP1, NRXN1, NRXN3, NSG1, NTM, NTNG1, NUSAP1, NXPH1, OLIG1, OLIG2, PALMD, PAX6, PCDH15, PCDH9, PCNA, PCSK6, PDE1A, PDE4D, PDGFRA, PDZD2, PEA15, PEBP1, PHLPP1, PITX1, PLK1, PLXDC2, PPM1E, PPM1K, PPP2R2B, PRDM16, PRDX1, PRKG1, PROX1, PTBP1, PTBP2, PTPRD, PTPRG, PTPRK, PTPRZ1, PTTG1, QKI, RALYL, RBFOX1, RBMS3, RBP1, REST, ROBO1, ROBO2, RORA, RSPO3, RTN1, RTN4, RYR3, S100A10, S100B, SATB2, SCG5, SCRG1, SEMA3E, SEMA5A, SERPINE2, SFMBT2, SFRP1, SHTN1, SLC1A2, SLC1A3, SLC24A2, SLC35F1, SLC44A5, SLC4A4, SLC8A1, SLIT2, SLIT3, SNCA, SOX10, SOX11, SOX2, SOX4, SOX5, SOX6, SOX9, SPARC, SPON1, SPP1, SYNE2, SYT1, TCF4, TENM2, TLE4, TLL1, TMTC2, TNC, TNR, TOP2A, TOX, TPX2, TUBB2A, TYROBP, UBE2C, UCHL1, UNC5D, VIM, VSNL1, WNT4, WNT7B, ZBTB20, ZEB2, ZFP36L1, ZFPM2, ZNF385D, ZNF536, ZNF804A, ZNF804B, ZWINT
